Paper: PMC6352710 (part 14 of 14)
Source: Rummagene, which extracts columns of genes from supplementary tables. Genes are given as human symbols even where the study used another organism, and not in the table's order.

Column: mmc8.xlsx-Data_S7_Curated_geneset_list-Unnamed_370
Genes (11): MAD1L1, STXBP3, HTR1F, SIPA1, OR6A2, ACVR2B, TAS1R2, ITGB5, TEAD3, RAE1, GRM2

Column: mmc8.xlsx-Data_S7_Curated_geneset_list-Unnamed_371
Genes (10): GRM3, HTR2A, KLF4, TAS1R1, SLC7A3, BSG, ITGB7, ATRIP, OR2M4, TM7SF2

Column: mmc8.xlsx-Data_S7_Curated_geneset_list-Unnamed_372
Genes (9): ITK, HTR2B, CD24, OR2S2, GINS4, SLC35B4, SYK, GRM4, GPR68

Column: mmc8.xlsx-Data_S7_Curated_geneset_list-Unnamed_373
Genes (11): TBXA2R, SLC43A1, MCM8, TXNRD1, GRM6, FZD1, OR10P1, HTR2C, SKP1, ITPR2, CER1

Column: mmc8.xlsx-Data_S7_Curated_geneset_list-Unnamed_374
Genes (10): CUL1, SLIT2, GRM7, OR10K2, TEK, HTR4, ITPR3, SKP2, PEX3, FZD4

Column: mmc8.xlsx-Data_S7_Curated_geneset_list-Unnamed_375
Genes (9): ADIPOQ, GRM8, FZD6, KIF2B, ABCC11, OR10K1, HTR5A, TF, JAK1

Column: mmc8.xlsx-Data_S7_Curated_geneset_list-Unnamed_376
Genes (9): SLC22A16, OR2A14, FZD7, JAK2, SMARCA5, CXCL1, MED21, TFPI, HTR6

Column: mmc8.xlsx-Data_S7_Curated_geneset_list-Unnamed_377
Genes (10): JAK3, OR2K2, NTN1, FKBP6, SLC4A4, TGFB1, FZD8, UGCG, HTR7, CXCL2

Column: mmc8.xlsx-Data_S7_Curated_geneset_list-Unnamed_378
Genes (10): FZD9, OR2F2, TGFB2, IAPP, CXCL3, SLC25A20, MED23, JUN, ABCC3, OFD1

Column: mmc8.xlsx-Data_S7_Curated_geneset_list-Unnamed_379
Genes (10): ELOVL6, MED17, GRP, HCAR2, OR2L2, ARF1, RAB11A, TGFB3, H2BC12, TAAR8

Column: mmc8.xlsx-Data_S7_Curated_geneset_list-Unnamed_380
Genes (11): SLC5A6, MBOAT7, OR6B1, GRPR, TAS1R3, LEFTY2, KIF2A, TUBGCP6, MED26, OR8D4, UBE2Z

Column: mmc8.xlsx-Data_S7_Curated_geneset_list-Unnamed_381
Genes (10): GPR132, AQP10, QRFPR, OR2A7, KIF3C, CERS4, MED27, CDC14A, THBD, OR5F1

Column: mmc8.xlsx-Data_S7_Curated_geneset_list-Unnamed_382
Genes (10): PROK1, KIF5A, OR6C4, THBS1, MED7, OR5AP2, ATP6V0E1, RUVBL1, ARSJ, ANXA1

Column: mmc8.xlsx-Data_S7_Curated_geneset_list-Unnamed_383
Genes (11): SRD5A3, ATP6V1E2, THPO, MCHR2, OR6C2, KIF5B, SSNA1, ROCK2, HCRT, OR52L1, SOS1

Column: mmc8.xlsx-Data_S7_Curated_geneset_list-Unnamed_384
Genes (11): OR7E24, CASR, HCRTR1, KIR2DL1, MED20, TIMP1, TBL1XR1, SPTBN2, RXFP4, DYNLL1, SLC7A7

Column: mmc8.xlsx-Data_S7_Curated_geneset_list-Unnamed_385
Genes (11): PLBD1, SRC, SLC7A6, CDC23, CD36, OR52B6, KISS1R, KIR2DL2, C1QBP, OR2G6, HCRTR2

Column: mmc8.xlsx-Data_S7_Curated_geneset_list-Unnamed_386
Genes (11): TRIM21, NCOR1, SLC13A2, KIR2DL3, ADGRE2, TLN1, OR10A2, LPCAT1, CDC16, ADGRE3, OR6K3

Column: mmc8.xlsx-Data_S7_Curated_geneset_list-Unnamed_387
Genes (11): ATP6V0D1, OR6Y1, KIR2DL4, SERPING1, OR6C2, NCOR2, STIM1, TAAR6, ELOVL7, CCNA2, GPR65

Column: mmc8.xlsx-Data_S7_Curated_geneset_list-Unnamed_388
Genes (12): GALR3, CCNA1, TMSB4X, TGS1, KIR2DS1, HRAS, OR6C4, SRP9, SYK, HSD3B7, SLC16A3, OR10AD1

Column: mmc8.xlsx-Data_S7_Curated_geneset_list-Unnamed_389
Genes (12): HRH1, SRP14, KIR2DS2, TP53, SLC6A5, MAP3K7, CCNB1, OR8U8, NPFF, OR8S1, CUBN, CD72

Column: mmc8.xlsx-Data_S7_Curated_geneset_list-Unnamed_390
Genes (12): PNPLA3, SEMA3E, SLC28A2, OR4K15, KIR3DL1, PTCH2, TAP1, HRH2, CCND2, OR6S1, SRP19, TRPC3

Column: mmc8.xlsx-Data_S7_Curated_geneset_list-Unnamed_391
Genes (11): KIR3DL2, SLC44A4, TAP2, TRPC6, OR6F1, SLC28A1, SRP54, ARHGEF11, S1PR4, HTR1A, BTRC

Column: mmc8.xlsx-Data_S7_Curated_geneset_list-Unnamed_392
Genes (11): KLRC1, HTR1B, OR14K1, TUBA4A, GALR2, SRP68, CDK1, HTR3B, CCND3, STARD5, ELOC

Column: mmc8.xlsx-Data_S7_Curated_geneset_list-Unnamed_393
Genes (10): FARP2, PTDSS2, KLRD1, SLC24A1, H2BC11, OR2W3, SRP72, ELOB, HCAR3, HTR1D

Column: mmc8.xlsx-Data_S7_Curated_geneset_list-Unnamed_394
Genes (10): SGPP1, SLC16A7, CCK, SRPRA, MED24, OR2T3, HTR1E, BTK, CCNE1, KLC1

Column: mmc8.xlsx-Data_S7_Curated_geneset_list-Unnamed_395
Genes (10): SLC33A1, OR10R2, TPP2, CCNH, KIF11, SSR1, CCKAR, SRGAP3, HTR1F, PLA2G12A

Column: mmc8.xlsx-Data_S7_Curated_geneset_list-Unnamed_396
Genes (10): G6PC3, KIF22, PKMYT1, HTR2A, SSR2, C3, AMN, MED12, CCKBR, OR2T29

Column: mmc8.xlsx-Data_S7_Curated_geneset_list-Unnamed_397
Genes (10): MED25, WNT3A, SLC38A5, SSR3, HTR2B, TRAF6, KPNA1, SMC3, CDC42, OR6V1

Column: mmc8.xlsx-Data_S7_Curated_geneset_list-Unnamed_398
Genes (10): VAV1, KPNB1, HTR2C, CCNB2, OR2A12, TSC2, SSR4, ATP6V1F, NCOA3, F2RL3

Column: mmc8.xlsx-Data_S7_Curated_geneset_list-Unnamed_399
Genes (8): CCNE2, KPNA2, ACOX2, SLC22A6, TAAR5, HTR4, VCL, OR2A1

Column: mmc8.xlsx-Data_S7_Curated_geneset_list-Unnamed_400
Genes (9): ACOX3, VEGFA, CENPL, HTR5A, SLC22A8, QRFP, TBCA, LPAR2, KPNA3

Column: mmc8.xlsx-Data_S7_Curated_geneset_list-Unnamed_401
Genes (9): HTR6, LIN52, KPNA4, TBCC, TAAR2, OR1J1, ELOVL3, GNG8, VEGFB

Column: mmc8.xlsx-Data_S7_Curated_geneset_list-Unnamed_402
Genes (9): VEGFC, GPR55, KPNA5, ZW10, HTR7, PIP5K1B, OR1B1, ABCG2, TBCD

Column: mmc8.xlsx-Data_S7_Curated_geneset_list-Unnamed_403
Genes (10): VWF, S1PR2, TYROBP, PIP4K2B, BUB3, APP, TBCE, SLC4A7, KRAS, IAPP

Column: mmc8.xlsx-Data_S7_Curated_geneset_list-Unnamed_404
Genes (9): TCP1, AURKB, GLP2R, HCAR2, PLA2G6, CXCL8, PEDS1-UBE2V1, SLC4A8, WEE1

Column: mmc8.xlsx-Data_S7_Curated_geneset_list-Unnamed_405
Genes (9): CXCR1, ATP6V1G1, CCT3, PTTG1, OPN4, FFAR4, GBP7, DAGLA, PLA2G10

Column: mmc8.xlsx-Data_S7_Curated_geneset_list-Unnamed_406
Genes (9): CXCR2, PSMF1, GNG8, FAR1, ABCG1, YES1, OR8D4, LBP, TUBA4A

Column: mmc8.xlsx-Data_S7_Curated_geneset_list-Unnamed_407
Genes (9): CXCL10, YWHAZ, MED10, KIF23, OR5F1, NUP155, GABBR2, LCK, UBA52

Column: mmc8.xlsx-Data_S7_Curated_geneset_list-Unnamed_408
Genes (8): TUBA3C, OR5AP2, NUP93, GNPAT, CEP41, LRP8, INSL3, LCP2

Column: mmc8.xlsx-Data_S7_Curated_geneset_list-Unnamed_409
Genes (9): MUC5B, NUP58, CEP135, P2RY14, LGALS3, ITPR2, OR52L1, TEAD2, MAFK

Column: mmc8.xlsx-Data_S7_Curated_geneset_list-Unnamed_410
Genes (9): DOCK5, RXFP4, ITPR3, DEFB132, CEP57, DGAT2, UBA1, HEPH, MUC19

Column: mmc8.xlsx-Data_S7_Curated_geneset_list-Unnamed_411
Genes (9): UBA7, POM121, KISS1, TUBB2A, KNTC1, CALM1, LNPEP, OR52B6, MCEE

Column: mmc8.xlsx-Data_S7_Curated_geneset_list-Unnamed_412
Genes (6): UBE2A, ATP2C2, CALM2, KNG1, OR10A2, CKAP5

Column: mmc8.xlsx-Data_S7_Curated_geneset_list-Unnamed_413
Genes (8): PIK3R3, NUP153, RHOA, CD180, OR6C2, UBE2B, CDK1, CALM3

Column: mmc8.xlsx-Data_S7_Curated_geneset_list-Unnamed_414
Genes (8): ACTN4, LYN, OR6C4, GINS1, NPSR1, SLC12A6, AGPS, UBE2D1

Column: mmc8.xlsx-Data_S7_Curated_geneset_list-Unnamed_415
Genes (7): OR8S1, OR56B1, CALU, UBE2D2, DEFB103A, HELZ2, PSMD6

Column: mmc8.xlsx-Data_S7_Curated_geneset_list-Unnamed_416
Genes (7): RHOB, UBE2D3, SLC7A5, OR6S1, MBL2, SELENOI, CDC6

Column: mmc8.xlsx-Data_S7_Curated_geneset_list-Unnamed_417
Genes (7): ART1, RHOC, AKAP1, DEGS1, UBE2E1, OR6F1, CDC20

Column: mmc8.xlsx-Data_S7_Curated_geneset_list-Unnamed_418
Genes (7): CD46, CDC25A, UBE2E2, DOCK8, OR14K1, CAV1, OR6B2

Column: mmc8.xlsx-Data_S7_Curated_geneset_list-Unnamed_419
Genes (7): PLA2G4C, MDM2, OR52K1, UBE2G1, CABLES2, CDC25B, OR2W3

Column: mmc8.xlsx-Data_S7_Curated_geneset_list-Unnamed_420
Genes (7): OR2T3, OR52I1, KIF18A, CDC25C, PLPP1, MEF2A, UBE2G2

Column: mmc8.xlsx-Data_S7_Curated_geneset_list-Unnamed_421
Genes (7): MEF2C, CDC27, UBE2H, CAPZA1, PLPP2, OR51D1, OR10R2

Column: mmc8.xlsx-Data_S7_Curated_geneset_list-Unnamed_422
Genes (7): REC8, OR2T29, UBE2L3, MEFV, PLPP3, CAPZA2, OR52A5

Column: mmc8.xlsx-Data_S7_Curated_geneset_list-Unnamed_423
Genes (6): ABCB11, MAP3K1, OR51B6, H3C1, OR6V1, UBE2N

Column: mmc8.xlsx-Data_S7_Curated_geneset_list-Unnamed_424
Genes (6): MAP3K3, OR51M1, UBE2V2, H3C4, OR2A12, NCOA1

Column: mmc8.xlsx-Data_S7_Curated_geneset_list-Unnamed_425
Genes (6): OR51Q1, UBE3A, OR2A1, H3C3, CIITA, DGAT1

Column: mmc8.xlsx-Data_S7_Curated_geneset_list-Unnamed_426
Genes (6): FOXO4, H3C6, VASP, QRFP, OR51I1, ABCC3

Column: mmc8.xlsx-Data_S7_Curated_geneset_list-Unnamed_427
Genes (6): OR1J1, CDS2, H3C11, VAV1, MRC1, OR51I2

Column: mmc8.xlsx-Data_S7_Curated_geneset_list-Unnamed_428
Genes (5): MTMR1, H3C8, OR52D1, VCAM1, OR1B1

Column: mmc8.xlsx-Data_S7_Curated_geneset_list-Unnamed_429
Genes (6): APP, OR52H1, MT2A, VHL, PEX11A, H3C12

Column: mmc8.xlsx-Data_S7_Curated_geneset_list-Unnamed_430
Genes (6): IHH, WAS, OR52N4, TRIM37, H3C10, INPP4B

Column: mmc8.xlsx-Data_S7_Curated_geneset_list-Unnamed_431
Genes (6): HDAC3, CXCL8, OR52N5, YES1, MX1, H3C2

Column: mmc8.xlsx-Data_S7_Curated_geneset_list-Unnamed_432
Genes (6): YWHAB, JAM3, SYNJ1, OR52N2, MX2, CXCR1

Column: mmc8.xlsx-Data_S7_Curated_geneset_list-Unnamed_433
Genes (7): UBA52, SYNJ2, KIF2B, CXCR2, OR52E6, MYD88, YWHAZ

Column: mmc8.xlsx-Data_S7_Curated_geneset_list-Unnamed_434
Genes (6): CXCL10, SPHK1, ATF1, ORAI1, ZAP70, OR52E8

Column: mmc8.xlsx-Data_S7_Curated_geneset_list-Unnamed_435
Genes (6): PIK3R3, ZBTB16, OR52E4, SGPL1, NCAM1, INSL3

Column: mmc8.xlsx-Data_S7_Curated_geneset_list-Unnamed_436
Genes (6): ITPR2, OR56A3, MTMR3, RAB7A, DGKE, NCF2

Column: mmc8.xlsx-Data_S7_Curated_geneset_list-Unnamed_437
Genes (7): ITPR3, DGKD, OR10A6, NCF4, MAPKAP1, MTMR2, VBP1

Column: mmc8.xlsx-Data_S7_Curated_geneset_list-Unnamed_438
Genes (7): OR4X1, VDAC1, CAV1, NCK1, CCNC, ULBP3, KISS1

Column: mmc8.xlsx-Data_S7_Curated_geneset_list-Unnamed_439
Genes (7): OR5D13, HECTD3, PDE5A, KNG1, CH25H, EIF4H, NEDD4

Column: mmc8.xlsx-Data_S7_Curated_geneset_list-Unnamed_440
Genes (7): NFKB2, MOGS, KRAS, OR5D16, MED30, ACTN1, DYNC2H1

Column: mmc8.xlsx-Data_S7_Curated_geneset_list-Unnamed_441
Genes (7): TUBA1A, ACTN2, RHOA, ASB13, NFKBIA, CERS5, OR5W2

Column: mmc8.xlsx-Data_S7_Curated_geneset_list-Unnamed_442
Genes (7): NFKBIB, H3C7, OR8H2, VKORC1, MTMR6, UBA5, NPSR1

Column: mmc8.xlsx-Data_S7_Curated_geneset_list-Unnamed_443
Genes (7): KLC4, NFKBIE, MTMR7, CALM1, OR8H3, OR56B1, ALG8

Column: mmc8.xlsx-Data_S7_Curated_geneset_list-Unnamed_444
Genes (7): NRAS, RHOB, MTMR4, F2RL3, OR5T3, ALG12, SPSB1

Column: mmc8.xlsx-Data_S7_Curated_geneset_list-Unnamed_445
Genes (7): IDI2, OR5T1, RHOC, B3GNT4, RNF34, NUP88, DOK2

Column: mmc8.xlsx-Data_S7_Curated_geneset_list-Unnamed_446
Genes (7): ULBP2, OAS1, SLC7A7, OR6B2, VAPB, GALNT14, OR8K1

Column: mmc8.xlsx-Data_S7_Curated_geneset_list-Unnamed_447
Genes (7): VAPA, SLC7A6, OR5M9, ARSJ, OAS2, ULBP1, OR52K1

Column: mmc8.xlsx-Data_S7_Curated_geneset_list-Unnamed_448
Genes (7): OAS3, LRAT, OR52I1, ESAM, OR9G1, PDCD1LG2, MANEA

Column: mmc8.xlsx-Data_S7_Curated_geneset_list-Unnamed_449
Genes (7): MED14, OR5AK2, GALNT12, OR51D1, CALM2, SLC16A3, P2RX7

Column: mmc8.xlsx-Data_S7_Curated_geneset_list-Unnamed_450
Genes (7): ALG9, CD2, TPTE2, OR52A5, CUL5, OR5B2, DEFB107B

Column: mmc8.xlsx-Data_S7_Curated_geneset_list-Unnamed_451
Genes (7): MED21, OR51B6, DGKI, OR5B12, TUSC3, CALM3, DEFB104B

Column: mmc8.xlsx-Data_S7_Curated_geneset_list-Unnamed_452
Genes (7): CALR, SEMA6D, DEFB106B, OR5AN1, OR51M1, CABLES1, FADS2

Column: mmc8.xlsx-Data_S7_Curated_geneset_list-Unnamed_453
Genes (7): CD9, OR51Q1, GAN, CYP7B1, PGAP1, DEFB105B, OR4D9

Column: mmc8.xlsx-Data_S7_Curated_geneset_list-Unnamed_454
Genes (7): CD207, OR10V1, TRIM11, OR51I1, MED23, EDEM3, KIF3B

Column: mmc8.xlsx-Data_S7_Curated_geneset_list-Unnamed_455
Genes (7): KIF18A, GNG8, GRPEL1, MED17, OR51I2, OR6X1, PAK1

Column: mmc8.xlsx-Data_S7_Curated_geneset_list-Unnamed_456
Genes (7): TUBB1, MED26, CD36, OR52D1, OR6M1, CANX, PAK2

Column: mmc8.xlsx-Data_S7_Curated_geneset_list-Unnamed_457
Genes (7): RILP, CALR, OR52H1, OR10G4, KIF23, PRKN, MED27

Column: mmc8.xlsx-Data_S7_Curated_geneset_list-Unnamed_458
Genes (7): BCAR1, MED7, CASP9, OR52N4, OR10G7, ST8SIA2, TRAT1

Column: mmc8.xlsx-Data_S7_Curated_geneset_list-Unnamed_459
Genes (7): AKT1S1, CD47, OR8B3, GGPS1, OR52N5, PCBP2, CANX

Column: mmc8.xlsx-Data_S7_Curated_geneset_list-Unnamed_460
Genes (7): OR8A1, OR52N2, USP11, PCYT1B, CD48, CARD11, SAR1B

Column: mmc8.xlsx-Data_S7_Curated_geneset_list-Unnamed_461
Genes (7): GNA14, OR52E6, DOHH, DCTN5, MED20, ASB3, OR6C1

Column: mmc8.xlsx-Data_S7_Curated_geneset_list-Unnamed_462
Genes (7): CD36, CD58, OR52E8, OR4N2, CUL3, IRAK4, LONP2

Column: mmc8.xlsx-Data_S7_Curated_geneset_list-Unnamed_463
Genes (7): OR4K2, CD63, CUL2, PGS1, OR52E4, B3GNT5, DCTN4

Column: mmc8.xlsx-Data_S7_Curated_geneset_list-Unnamed_464
Genes (7): CUL1, OR4K13, OR56A3, HERC5, SCARB1, TUBB6, DOCK4

Column: mmc8.xlsx-Data_S7_Curated_geneset_list-Unnamed_465
Genes (7): MFN2, OR10A6, PIGO, KIF2B, GAL3ST1, OR4K17, TLR7

Column: mmc8.xlsx-Data_S7_Curated_geneset_list-Unnamed_466
Genes (7): SPTLC2, WDR1, OR4X1, B3GNT9, OR4N5, TRIM63, ECSIT

Column: mmc8.xlsx-Data_S7_Curated_geneset_list-Unnamed_467
Genes (7): TUBA1C, CDC42, TECR, TLR8, OR11G2, SPSB2, OR5D13

Column: mmc8.xlsx-Data_S7_Curated_geneset_list-Unnamed_468
Genes (6): PDCD1, OR5AU1, NR1D1, ORAI1, ALG10, OR5D16

Column: mmc8.xlsx-Data_S7_Curated_geneset_list-Unnamed_469
Genes (6): OR5W2, ANAPC5, PIK3R3, OR4M2, ALG2, CLOCK

Column: mmc8.xlsx-Data_S7_Curated_geneset_list-Unnamed_470
Genes (6): NCOR1, SLC25A12, OR8H2, IKBKG, OR4F6, ANAPC7

Column: mmc8.xlsx-Data_S7_Curated_geneset_list-Unnamed_471
Genes (6): OR8H3, RNF138, EIF3A, OR4F15, NCOR2, IFITM1

Column: mmc8.xlsx-Data_S7_Curated_geneset_list-Unnamed_472
Genes (5): EIF3B, IP6K2, OR5T3, ABCG1, SOCS1

Column: mmc8.xlsx-Data_S7_Curated_geneset_list-Unnamed_473
Genes (6): LPIN2, DYNLL1, UBE2J1, EIF3C, OR5T1, OR7G2

Column: mmc8.xlsx-Data_S7_Curated_geneset_list-Unnamed_474
Genes (6): CBL, OR8K1, TGS1, EIF3D, OR7G3, EVL

Column: mmc8.xlsx-Data_S7_Curated_geneset_list-Unnamed_475
Genes (6): OR5M9, EIF3F, PTDSS1, ANAPC11, CBLB, OR7A10

Column: mmc8.xlsx-Data_S7_Curated_geneset_list-Unnamed_476
Genes (6): MED24, OR9G1, RHOG, EIF3G, CDC23, UBE2D4

Column: mmc8.xlsx-Data_S7_Curated_geneset_list-Unnamed_477
Genes (6): OR10K2, CTSF, FIG4, OR5AK2, EIF3H, DYNC2LI1

Column: mmc8.xlsx-Data_S7_Curated_geneset_list-Unnamed_478
Genes (6): OR10K1, EIF3I, ASB1, TNFRSF14, OR5B2, LPGAT1

Column: mmc8.xlsx-Data_S7_Curated_geneset_list-Unnamed_479
Genes (6): OR6Y1, RIPK2, MED12, ASB4, OR5B12, EIF3J

Column: mmc8.xlsx-Data_S7_Curated_geneset_list-Unnamed_480
Genes (5): CDC16, OR6K3, ASB2, B4GALT4, OR5AN1

Column: mmc8.xlsx-Data_S7_Curated_geneset_list-Unnamed_481
Genes (5): B4GALT3, PDPK1, OR4D9, OR2L8, AP1S2

Column: mmc8.xlsx-Data_S7_Curated_geneset_list-Unnamed_482
Genes (5): AP1M1, OR2AK2, OR10V1, ERAP1, B4GALT2

Column: mmc8.xlsx-Data_S7_Curated_geneset_list-Unnamed_483
Genes (5): PIK3C3, BCL10, OR6X1, OR2L3, GPAA1

Column: mmc8.xlsx-Data_S7_Curated_geneset_list-Unnamed_484
Genes (5): DPM1, OR6M1, HERC2, OR2M2, PIK3CA

Column: mmc8.xlsx-Data_S7_Curated_geneset_list-Unnamed_485
Genes (5): BTRC, PIK3CB, DPM2, OR2T33, OR10G4

Column: mmc8.xlsx-Data_S7_Curated_geneset_list-Unnamed_486
Genes (5): PIK3CD, UBE3B, OR2M7, OR10G7, PROZ

Column: mmc8.xlsx-Data_S7_Curated_geneset_list-Unnamed_487
Genes (5): OR2G6, OR8B3, PIK3R1, SPHK1, KLC4

Column: mmc8.xlsx-Data_S7_Curated_geneset_list-Unnamed_488
Genes (5): EIF2B4, MAP3K14, OR2A25, OR8A1, PIK3R2

Column: mmc8.xlsx-Data_S7_Curated_geneset_list-Unnamed_489
Genes (5): EIF2B3, OR1L6, OR6C1, PIN1, SOCS3

Column: mmc8.xlsx-Data_S7_Curated_geneset_list-Unnamed_490
Genes (5): OR5C1, OR4N2, PLCG1, KLHL13, EIF2B2

Column: mmc8.xlsx-Data_S7_Curated_geneset_list-Unnamed_491
Genes (5): OR4K2, EIF2B5, PLCG2, UBA3, OR1K1

Column: mmc8.xlsx-Data_S7_Curated_geneset_list-Unnamed_492
Genes (5): EIF2S2, NUP54, OR4K13, ARHGAP4, UBE2M

Column: mmc8.xlsx-Data_S7_Curated_geneset_list-Unnamed_493
Genes (5): LRSAM1, OR2A5, MCFD2, OR4K17, PML

Column: mmc8.xlsx-Data_S7_Curated_geneset_list-Unnamed_494
Genes (5): CD3D, OR4N5, RPL14, TLR9, LHB

Column: mmc8.xlsx-Data_S7_Curated_geneset_list-Unnamed_495
Genes (5): LHCGR, OR11G2, TOLLIP, SEC11C, CD3E

Column: mmc8.xlsx-Data_S7_Curated_geneset_list-Unnamed_496
Genes (5): XAF1, OR2A7, CD3G, CCT6A, OR5AU1

Column: mmc8.xlsx-Data_S7_Curated_geneset_list-Unnamed_497
Genes (5): CTSA, CD247, OR51T1, OR4M2, PIGQ

Column: mmc8.xlsx-Data_S7_Curated_geneset_list-Unnamed_498
Genes (5): CD4, OR51A4, OR4F6, RFT1, UBE2R2

Column: mmc8.xlsx-Data_S7_Curated_geneset_list-Unnamed_499
Genes (5): OR51A2, SPSB4, RNF125, GCNT3, OR4F15

Column: mmc8.xlsx-Data_S7_Curated_geneset_list-Unnamed_501
Genes (5): B3GNT7, OR7G2, DET1, OR2T5, CD8A

Column: mmc8.xlsx-Data_S7_Curated_geneset_list-Unnamed_502
Genes (5): PPP2CA, PIGM, OR7G3, OR5K2, ASB16

Column: mmc8.xlsx-Data_S7_Curated_geneset_list-Unnamed_503
Genes (5): PPP2CB, B4GALT6, OR2A42, CD8B, OR7A10

Column: mmc8.xlsx-Data_S7_Curated_geneset_list-Unnamed_504
Genes (5): OR2T27, UBE2Q2, SEC61A2, B4GALT5, RHOG

Column: mmc8.xlsx-Data_S7_Curated_geneset_list-Unnamed_505
Genes (5): RPL23, PPP2R1A, CD19, OR10K2, OR2T35

Column: mmc8.xlsx-Data_S7_Curated_geneset_list-Unnamed_506
Genes (5): OR4A47, PIGS, OR10K1, TRIP12, RNF220

Column: mmc8.xlsx-Data_S7_Curated_geneset_list-Unnamed_507
Genes (5): MUC16, UBE4A, PPP2R1B, MC1R, OR6Y1

Column: mmc8.xlsx-Data_S7_Curated_geneset_list-Unnamed_508
Genes (5): FBXO44, UBA6, MC2R, PIGL, OR6K3

Column: mmc8.xlsx-Data_S7_Curated_geneset_list-Unnamed_509
Genes (5): PIGB, OR2L8, MC3R, PPP2R5A, KIF3B

Column: mmc8.xlsx-Data_S7_Curated_geneset_list-Unnamed_510
Genes (5): CD28, OR2AK2, PMPCB, PPP2R5B, MC4R

Column: mmc8.xlsx-Data_S7_Curated_geneset_list-Unnamed_511
Genes (5): OR2L3, GRAP2, PPP2R5C, MC5R, SEC24C

Column: mmc8.xlsx-Data_S7_Curated_geneset_list-Unnamed_512
Genes (5): OR2M2, MCF2, CD80, EIF5B, PPP2R5D

Column: mmc8.xlsx-Data_S7_Curated_geneset_list-Unnamed_513
Genes (5): UBE2W, CXCL9, EDEM1, OR2T33, CD86

Column: mmc8.xlsx-Data_S7_Curated_geneset_list-Unnamed_514
Genes (5): MLN, PPP2R5E, OR2M7, CD34, MLEC

Column: mmc8.xlsx-Data_S7_Curated_geneset_list-Unnamed_515
Genes (5): CD36, FBXW7, RGS21, SPCS2, OR2G6

Column: mmc8.xlsx-Data_S7_Curated_geneset_list-Unnamed_516
Genes (5): OR5B3, PSMF1, TOMM20, OR2A25, TRIM36

Column: mmc8.xlsx-Data_S7_Curated_geneset_list-Unnamed_517
Genes (5): KIF23, OR1L6, TOMM70, UBE2Q1, OR9K2

Column: mmc8.xlsx-Data_S7_Curated_geneset_list-Unnamed_518
Genes (5): OTUD5, OR4Q3, NPEPPS, OR5C1, SEC24D

Column: mmc8.xlsx-Data_S7_Curated_geneset_list-Unnamed_519
Genes (5): OR4M1, OR1K1, PRKACA, GFPT2, CD40
